Paper: PMC13602051
Source: Rummagene, which extracts columns of genes from supplementary tables. Genes are given as human symbols even where the study used another organism, and not in the table's order.

Column: mmc1.docx-0-MPO_signature
Genes (23): CXCL8, ECT2, AQP9, ADGRG3, HCAR3, CHD7, ENTPD7, C11orf24, EIF5A, CEMIP, CEACAM3, EIF4A1, ADM, FKBP10, CXCL3, CXCL2, FCAR, CDH2, FCGR3B, SACK1D, FPR2, PIMREG, CYP24A1

Column: mmc1.docx-0-MPO_signature_1
Genes (29): NAMPT, PLAUR, NOP56, PLEKHG2, PCBP1, PVR, SLC2A1, PPM1G, PI3, SNRPD1, UCK2, TDG, P3H4, TTL, RCOR2, PPIF, LIF, TGM3, PNO1, MRPL12, H4C13, NFXL1, MTHFD2, IL1R2, SNRPA1, PI15, LRFN4, UBE2S, LEP

Column: mmc1.docx-0-Control_signature
Genes (29): ADGRF5, AR, C16orf89, CARF, ARHGDIB, CIRBP, ATP13A5, CAPN3, CD1B, CD1E, ATP13A4, CD302, CD74, ACOXL, CD40LG, CA1, ARHGAP31, CEBPA, ANK3, CACNA1F, B3GAT1, ANKRD44, C1orf116, ANKDD1B, ADHFE1, CA13, CFAP221, PGBDF, CAMK2D

Column: mmc1.docx-0-Control_signature_1
Genes (29): FAM184A, HLA-DPB1, IL11RA, IL6R, FMO4, CNKSR2, ETFBKMT, CRYM, HPGDS, KIF13A, HLF, GAB1, CREBRF, FAM161B, KCNK5, CYSLTR1, GSAP, CLK4, FMO5, HNMT, HAS3, GANC, CYP4V2, GPR160, KAT2B, LRP2BP, KLHDC1, LANCL3, HSD17B6

Column: mmc1.docx-0-Control_signature_2
Genes (28): NFIX, PPP2R3A, TLR3, SGF29, MYOZ1, LRRC31, RNASE1, N4BP2L1, SCTR, RBL2, MAPK10, SLC15A2, SMCO3, POU2F3, MTCL3, MS4A2, SLC9A5, TCEANC, NPC2, SLFN14, NIPAL3, PIGR, MR1, MAP3K15, NRN1L, PTPN13, REPS2, TEF

Column: mmc1.docx-0-Control_signature_3
Genes (13): ZNF563, ZNF846, ZNF554, ZNF441, WWC1, TNN, ZDHHC15, ZRSR2, ZMAT1, ZNF540, TLR5, TMEM243, ZNF763
